Gene lists read by software from the paper's tables and supplementary files (Rummagene). Names were converted to human gene symbols, whatever the organism studied; row order is not kept.

Genes (280): SRPK2 GIGYF2 MED31 CHTOP HPF1 PQBP1 C9orf78 BRMS1L ESF1 MED8 DCP1A AFF4 DDX50 ZC3HAV1 RAD18 CFDP1 EIF1AD MRPS9 MRPL38 GPATCH8 TSPYL1 DYNLL1 NELFE NOP58 UQCRC2 CSTF1 FOXC1 GPALPP1 PPP6R2 KRI1 CCDC12 PPP6R1 SRRM1 LEMD3 PRKRA WDR55 STAU1 AKAP8L DDX41 COPS2 MBD2 SRSF11 STRAP IWS1 GTF2E2 MRPL17 TCF25 NHP2 SART3 ZHX1 ALKBH5 CCDC47 CWC25 SNRPC TNPO2 SRSF4 GCFC2 ZCCHC8 MAZ TARDBP CD2BP2 STK26 SREK1 RBFOX2 PNKP COPS8 UTP3 SMARCD1 CACTIN CHD4 HEXIM1 PURA CCNB1 TRMT10A RIC8A KRR1 DNAJC8 WAPL SF3A2 MED4 TFB1M PPM1G CEP170 MTA3 USP7 GPBP1L1 URI1 MRPL4 PAF1 EIF4G1 RBM27 PEX14 NUP50 MRTO4 DNAAF10 ZNF768 HADHA PRPF8 ORC2 RPAP3 PRKAR2A GOLGA2 CBLL1 CENPB EXOSC3 SRP14 AMD1 VPS72 LEO1 CTR9 CWF19L2 UBR5 TSR1 TNPO1 FBXL19 NDUFS2 STK24 NSMCE4A FIBP YME1L1 UBP1 CSNK1E RMDN3 CSNK2A2 RCOR3 NDUFS3 ACBD5 PHAX RSRC2 IMP3 FAM120A C1orf52 TRIP4 IFT46 SUPT4H1 ZNF207 RPL22L1 PRRC2B SCRIB SNIP1 GPATCH1 TFCP2 ARL6IP4 WASHC2C FKBP3 WASHC2A EIF5B DAXX ASH2L SFSWAP SIN3A PJA2 SRFBP1 SKIC8 TOMM40 YJU2 NUP98 UBXN7 MFAP1 MRPS14 GRSF1 RSRC1 POLR1C SMARCD3 CKAP2 DCAF16 EBNA1BP2 POLR2C PDS5A PPP6C MLLT1 BEND3 INTS5 CDC7 TCOF1 NDUFS1 EAF1 ATXN2L PELO CHCHD3 CHAF1A HBS1L WDR70 UIMC1 MRE11 RBM33 SETD2 ZNF629 PINX1 STRN CTNNBL1 CDC42EP4 HAX1 WASHC3 POLR2E TFAP4 IMP4 NACC1 MYL6 PJA1 TRIR WASHC5 RBBP6 MRPL23 PPP1R10 ECD NKAP WASHC4 MTREX NVL SF3B4 WRNIP1 ZC3H18 PRPF38A PNO1 ADNP PYM1 SPTY2D1 EIF3K CTBP1 KPNA4 DCAF7 IFT57 RTF1 LRRC59 ASCC2 RPLP1 NOLC1 DDX24 HIRIP3 CLASRP BTF3 TLK1 RBM7 NIP7 CLPB RBM4 SUGP1 TP53 ZGPAT PWP1 PHB1 CDC73 ZC3H4 RNF113A RACGAP1 LSM12 RRP1 ARK2N MT-CO2 ELOA BOP1 PPP6R3 TFIP11 AKT1S1 STOML2 MTX2 CFAP20 HCFC1 ELL METAP1 WDR33 SNRNP200 CCAR1 SMARCC2 PRPF3 ANAPC7 RCOR1 SMU1 DMAP1 GPBP1 SAP30 SIRT1 MPHOSPH10 DPF2 EXOSC4 NDUFA9 KPNA1 UQCRC1 SMARCB1
Column: pnas.2205013119.sd01.xlsx-Dataset_S1A-Proteomic_result_of_the_study
Caption: Dataset S01 (XLSX)  Click here for additional data file

Genes (129): PPP6R1 SNRNP200 CKAP2 EXOSC4 AFF4 PHB1 PPM1G PELO GPBP1 PPP1R10 TFIP11 PRPF8 SNRPC DDX50 EIF4G1 RPLP1 LSM12 PPP6C ZC3H18 KRR1 TCF25 SIRT1 LEO1 KPNA6 POLR1C PRPF38A DDX24 GPATCH1 EIF3K SRSF4 TRMT10A STAU1 MRPS14 WDR33 AKAP8L CFDP1 ZNF768 CD2BP2 MRTO4 SKIC8 KRI1 DDX41 CBLL1 WDR70 COPS8 CSNK1E AKT1S1 YTHDC1 ARK2N GPBP1L1 PRRC2B DNAAF10 PHF8 ESF1 PHAX MFAP1 C1orf52 IWS1 RFC3 SART3 CWC25 EAF1 GPATCH4 RBBP6 PQBP1 GNL2 NKAP FTSJ3 CLASRP CCAR1 KPNA1 SRP14 MRPS9 ARL6IP4 CPSF2 EBNA1BP2 SF3B4 SF3A2 RTF1 SRRM1 SRPK2 ZC3HAV1 CACTIN ZC3H4 DCAF16 HADHA GIGYF2 COPS2 SETD2 MYL6 EXOSC3 ZNF629 NOP58 PRPF3 GRSF1 CSNK2A2 ELL TCOF1 PWP1 TP53 RPAP2 STRAP CLPB CHD4 TARDBP PURA CDC73 ZCCHC8 RBM33 CTNNBL1 GPATCH8 FAM120A USP7 PJA2 CEP170 CHTOP WDR82 ABT1 PAF1 EXOSC6 TSR1 CTR9 POLR2E UBR5 ATXN2L BOP1 BRIX1 HAX1 PPP6R3
Column: pnas.2205013119.sd01.xlsx-Dataset_S1B-Comparative_analysis_on_proteomic_results_in_present_study_and_Shah_s_Shah_et_al_Cell_2018
Caption: Dataset S01 (XLSX)  Click here for additional data file

Paper: PMC9894162
